Paper: PMC12571886
Gene lists read by software from the paper's tables and supplementary files (Rummagene). Names were converted to human gene symbols, whatever the organism studied; row order is not kept.

Column: 41586_2025_9517_MOESM3_ESM.docx-2-Gene
Genes (43): BCKDHA BCKDHB ACAA1 SDHA PEX19 LIPE RYR2 ACOX3 GK ABCD3 PEX5 DGAT2 ACLY CYC1 ACOX2 BCAT2 CYP27A1 PHYH HSD17B4 GATM ACOX1 RPL32 DHRS7B ALPL UCP1 CKB CAT AGPS CIDEA SLC6A8 PEX16 PRDM16 PPARGC1A PEX7 HACL1 AMACR GNPAT GAMT MT-CO1 GTF3A CRAT FASN NDUFV1
